Gene lists read by software from the paper's tables and supplementary files (Rummagene). Names were converted to human gene symbols, whatever the organism studied; row order is not kept.

Genes (191): A2M ABCE1 ABCF2 ACADS ACAT1 ACOT9 ACSL1 ADSL ALAD ANK1 APCS ARHGAP17 ARHGEF1 ARMC6 ASL ATAD3A BCCIP BLVRB BPGM BTF3 BZW2 C1QB C1QBP C1QC CAT CCDC86 CD93 CHLSN CLUH CRLF3 CSK CTSG CYB5A CYRIA DAP3 DARS2 DCTPP1 DCXR DDI2 DDX39A DDX5 DEFA1 DERA DNAJC9 DRG1 DSP DYSF ECHS1 EIF3B EIF3H EIF4A3 ELAC2 ELMO1 EPX ETF1 EXOSC1 EXOSC4 FAM107B FASN FERMT3 FKBP5 GABARAPL2 GCLC GCLM GFUS GGT5 GLRX3 GLS GMFB GRWD1 GSDMD GYPA H1-5 HAT1 HBB HBG1 HMBS HOMER3 IFI16 ITGA6 JUP KRT1 KRT10 KRT14 KRT16 KRT2 KRT5 KRT6A KRT6B LBR LCN2 LTF LYN LYZ MBD3 MCMBP MMP9 MNDA MPP1 MPST MRPL1 MRPL11 MRPL12 MRPL13 MRPL15 MRPL38 MRPL4 MRPL41 MRPL44 MRPS22 MRPS23 MRPS25 MRPS26 MRPS27 MRPS28 MRPS34 MRPS7 MRTO4 MTA2 MYO1F NAPRT NDUFB5 NDUFS7 NES NHERF2 NLN NOLC1 NOP2 NQO1 NUDCD1 NUP93 PA2G4 PDLIM1 PECAM1 PFAS PGAM5 PKN1 PLBD1 PLCG1 PNP PODXL PPIF PPM1F PPP1CC PRCP PRDX2 PRTN3 PSME3 PSMG2 PUS7 PWP1 PXDN PXN RALB RANGAP1 RNASE2 RNF213 RPL15 RPL23A RPL26 RPL35 RPL37A RPS27 RRS1 RUVBL2 SERBP1 SFN SHMT2 SIPA1 SLC25A5 SLC2A1 SMARCC1 SNCA SNRPB SNRPD1 STK10 STOM SULT1A1 SUPT6H TIMM8B TJP1 TKT TST TTC38 UCHL5 USP10 VAMP5 VRK1 VTN VWF WFS1
Column: 41467_2023_39486_MOESM5_ESM.xlsx-Supplementary_Data_3a-Gene_Name
Caption: A total of 8148 proteins were identified with **3**  Supplementary Data 3

Genes (47): ACAA2 ADAMTSL4 AKR1B1 AKR1C3 ANK2 APMAP APOE ARL2BP BST1 CAMK2D CD55 CDK4 CFD CHP1 CLTB CNPY2 CPM CRP CRYL1 CST3 FCGBP FUCA1 KCTD12 LRG1 MAPK3 MGLL NCALD ORM1 OS9 PCYOX1 PDCD6 PLD3 RAB21 RAB8B RRAS2 SAA1 SERPINA1 SERPINA3 SGSH STX7 TMOD2 TNXB TSFM UBA7 VAMP3 WDFY1 WDR37
Column: 41467_2023_39486_MOESM5_ESM.xlsx-Supplementary_Data_3b-Gene_Name
Caption: A total of 8148 proteins were identified with **3**  Supplementary Data 3

Genes (305): ACBD3 ACE ACO1 ACTR1A AEBP1 AFM AGT AHSG AIDA AK1 AKT1 ALDH1L2 AMBP AMPD2 ANG ANGPTL2 ANKRD13A AP2A1 AP2B1 AP2M1 AP3B1 AP3D1 AP3S1 APOA2 APOA4 APOH APOL1 APOM APPL2 ARCN1 ARF4 ARFGAP1 ARFGAP3 ARHGAP1 ARL1 ARL6IP5 ARL8A ARSA ARSB ASPH ASPN ATL3 ATRN BAX BET1L BORCS5 BPNT2 C11orf68 C1R C1RL C1S C1orf198 C2 C4B C5 C6 C8A C8B C8G CAMK1D CAPN1 CAPN2 CAPNS1 CASK CD5L CD63 CDC42EP1 CFH CFHR1 CFHR2 CFI CKAP4 CLEC11A CLEC3B CNN2 CNN3 CNOT12 COL11A1 COL12A1 COL16A1 COL1A1 COL2A1 COL6A3 COMP COPA COPB1 COPB2 COPE COPG1 COPZ2 CPB2 CPN1 CPN2 CPQ CSTF2T CTHRC1 CTSA CTTN CYB5R3 DBN1 DCHS1 DDOST DLG1 DNAJC13 DRG2 DYNC1H1 DYNC1LI2 ECM1 EEA1 EEF1A1 EFEMP2 EFHD1 EIF2AK2 EIF5B ELMO2 EML1 EML3 ENAH ENPP1 ERGIC1 F10 F12 F2 FBLN1 FHL3 FKBP11 FMOD GAA GALNT2 GBF1 GDI2 GFPT1 GLB1 GMPPA GMPPB GOLGA2 GOLM2 GORASP2 GPX7 GPX8 GSTP1 HDLBP HOOK3 HRG HTRA1 IGFALS IKBIP IMPDH2 ISLR ITIH1 ITIH4 KHDRBS3 KNG1 KPNA3 L3HYPDH LAMP1 LARS1 LASP1 LMAN1 LMNA LOX LRRC59 LTBP2 MAP4 MEAK7 MLEC MOGS MVP MXRA5 MYL2 MYO1C MYOF NAGA NAGLU NCLN NEK7 NRBP1 NRP1 NUCB1 OAT OLFML3 OSBP P3H3 P3H4 PCOLCE PDE6D PDIA5 PDLIM2 PDXDC1 PDXK PFKL PGLYRP2 PGM1 PHPT1 PITHD1 PLEC PLXDC2 PML PMM2 PODN POFUT2 POGLUT2 POGLUT3 POSTN PPIB PPIC PPP1R13L PPP1R14B PPP3CB PRAF2 PROS1 PRRC1 PRRX1 PTK2 PYCR1 QSOX1 RAB11FIP5 RAB22A RAB2A RAB6A RAB6D RACK1 RBP4 RIC8A RILPL1 RPL10 RPL11 RPL27A RPL31 RPL36 RPL36A RPN1 RPS15 RPS17 RPS18 RPS26 RPS7 RPSA RRBP1 SCFD1 SDF4 SEC11A SEC13 SEC22B SEC23A SEC23IP SEC24A SEC31A SELENOP SEPTIN2 SERPINA4 SERPINA5 SERPINC1 SERPINF1 SERPINH1 SFRP4 SH3PXD2B SHBG SNX17 SNX4 SORBS3 SPATS2L SPCS3 SRM SRPRA SRPRB SRPX2 SSR1 SSR4 STAT2 SYMPK SYNPO TAX1BP3 TBC1D9B TBL2 TF TFG THBS1 THBS2 THBS4 TMED10 TMED2 TMED7 TMED9 TMEM263 TMEM43 TNNC2 TOLLIP TP53I3 TSLIG3A TTR TUBA1A TUBAL3 TUBB2A TUBB3 UAP1L1 UBA5 USO1 USP47 VAT1 VCAN VIM WDR91 XPOT YKT6
Column: 41467_2023_39486_MOESM5_ESM.xlsx-Supplementary_Data_3c-Gene_Name
Caption: A total of 8148 proteins were identified with **3**  Supplementary Data 3

Genes (256): ACAT2 ACOT1 ACTA2 ACTN1 ACYP1 ADH5 ADIRF ADPRH AK4 ALCAM ALDH1B1 ALDH3A2 ALDOA ANXA6 AOC3 ARPIN ARPP19 ATP1B1 ATP2A2 BAG3 BCAM C11orf96 C12orf57 CARHSP1 CBR1 CCDC6 CD47 CDC42EP4 CDH13 CDK2 CDKN1B CES1 CFL2 CHCHD3 CISD1 CKB CKMT2 CLIC4 CLPP CLU CNN1 COL4A2 CORO1C CRYAB CSPG4 CSRP1 CTPS1 DAG1 DAPK3 DDT DES DNAJB4 DSTN DUSP3 DYNLL2 ECI1 EHBP1L1 EMD EMILIN1 ENDOD1 ENO2 ENPEP ENTPD1 ESYT2 FAM177A1 FBLIM1 FERMT2 FGL2 FLNA GAPDH GBE1 GLIPR2 GNA11 GNG12 GNG7 GPD1L GSN GSTM1 GSTM3 GSTT1 GYG1 HAAO HADH HAGH HAPLN3 HAX1 HDDC2 HINT1 HINT2 HINT3 HNRNPAB HSPA2 HSPB1 HSPB7 HSPB8 HSPE1 HSPG2 HYI IDH2 IDH3A IDH3B IGFBP5 IGFBP7 ILK IRGQ ISOC1 ITGA3 ITGA5 ITGA7 ITGB1 ITGB3 JPT2 KANK2 KGD4 LAMA4 LAMA5 LAMB1 LAMB2 LAMC1 LDHB LDHC LIG1 LIMS1 LMOD1 LPP LTBP1 MAOA MAOB MAP1B MAP3K20 MAPRE1 MAPRE3 MATN2 MBNL1 MCAM MCM4 MCM6 MDH1 MDP1 MFGE8 MICAL1 MIEN1 MIF MTAP MTFR1L MXRA7 MYH11 MYL6 MYL9 MYLK NAXE NDE1 NDUFAB1 NEFL NENF NEXN NFIC NIBAN1 NID1 NID2 NIPSNAP2 NNT NOL3 NPEPL1 NPTN OXCT1 PARVA PAWR PBXIP1 PCBD1 PCP4 PDCD5 PDLIM5 PFKP PFN1 PFN2 PGM5 PGP PGRMC2 PHYHD1 PIN1 PIR PLIN4 PM20D2 PMVK PPP1CB PPP1R12A PPP1R12B PPP1R2 PRDX6 PRKAR1A PRPS2 PRTFDC1 PRUNE2 PSPH PTBP2 PYGB RAB12 RAB27A RAP1A RBMXL1 RBPMS RNASEH2A RRAS RSU1 RTN1 SAR1B SARS2 SBSPON SELENBP1 SH3BGRL SH3GLB2 SHMT1 SLC35A4 SLMAP SMS SMTN SNAP29 SNTB2 SNX18 SOD1 SOD3 SORBS1 SORBS2 SORT1 SQOR SRC SUN2 SYNJ2BP SYNM SYNPO2 TBCA TES TGFB1I1 THYN1 TIMM10 TINAGL1 TMOD1 TNS1 TOM1L2 TPM1 TUBA4A TUBB4B TUBB6 UBE2N UBE2V2 UBL5 UBR7 VASP VCL VDAC3 VWA1 WBP2 WDR1 YWHAH ZYX
Column: 41467_2023_39486_MOESM5_ESM.xlsx-Supplementary_Data_3d-Gene_Name
Caption: A total of 8148 proteins were identified with **3**  Supplementary Data 3

Genes (322): ABHD14B ACO2 ADAR ADK AFG3L2 AGK AGO1 AGO2 AGO3 AHCY AIFM1 ALDH7A1 ANP32A APEX1 ARGLU1 ASH2L ASMTL ATP5F1C ATP5IF1 ATP5PB BACC1 BCKDHA BCLAF1 BPHL BPNT1 BRD4 C8orf82 CAND1 CBX1 CBX5 CCAR1 CCAR2 CDC5L CHERP CHID1 CHKB CIRBP CMAS CNOT1 CNP COASY COQ9 CRAT CRIP1 CRYZ CTBP1 CTBP2 CTNNA1 CUL3 CUL4B CUL5 DCAF7 DCPS DCTN1 DDB1 DDX1 DDX17 DDX23 DDX39B DDX42 DDX46 DDX6 DEK DGLUCY DHX15 DHX9 DIABLO DLD DNAJC10 DNAJC11 DNAJC17 EEF1A2 EGFR ERLIN2 FAF2 FARSB FBN2 FBXO22 FECH FKBP3 FMR1 FXR2 GABPA GALC GART GATAD2B GMDS GNL1 GOT2 GPC4 GPS1 GTF2F1 GTF2I H1-0 H1-10 H1-4 HACD3 HADHA HADHB HCFC1 HDAC2 HDGFL2 HEXIM1 HIBCH HMGB1 HMGB3 HMGN1 HMGN3 HMGN4 HNRNPA0 HNRNPA3 HNRNPC HNRNPD HNRNPDL HNRNPLL HNRNPR HNRNPU HNRNPUL1 HP1BP3 HSD17B8 HSPA4L HTATSF1 IARS2 ILF2 ILF3 IMMT INF2 IRF2BP1 IRF2BP2 IRF2BPL ISOC2 IVD KDM1A KHDRBS1 KRT8 KTN1 KYAT3 LANCL1 LANCL2 LARP1 LARP7 LDB3 LETM1 LMNB2 LRRC47 LSS LTBP4 MACROD1 MACROH2A1 MATR3 MECP2 METTL14 METTL3 MFAP1 MMUT MOV10 MRE11 MSH2 MSI2 MTA1 MTREX MYG1 NCKAP1 NCOA5 NDUFA10 NDUFA9 NELFA NELFB NFIB NFIX NFS1 NHP2 NIPSNAP1 NIPSNAP3A NME3 NSF NT5C NUCKS1 NUDT4 NUMA1 NUP133 NUP35 OGT OPA1 OPLAH PACSIN3 PAFAH1B2 PAFAH1B3 PALS2 PCBP2 PCCB PDHX PDS5B PEBP1 PELP1 PFKM PIP4K2C PNKP PNN POLDIP3 POLR2B PPA2 PPIG PPP1R8 PPP1R9B PPT1 PREP PRKDC PRP4K PRPF19 PRPF31 PRPF40A PRPF6 PRPF8 PRPH PRRC2C PSPC1 PTBP1 PTGES2 PTGR1 PTGR2 PTMS PTRHD1 PYGM QRICH1 RAB6B RAD21 RAD50 RBBP9 RBM10 RBM12B RBM15 RBM25 RBM26 RBM39 RBM4 RDX RHOT1 RING1 RNF2 RNMT RO60 RPA1 RPRD1B SAFB SART3 SCLY SEPHS1 SEPTIN10 SEPTIN5 SEPTIN7 SEPTIN8 SET SF3A1 SF3A2 SF3A3 SF3B1 SF3B2 SFXN1 SIAE SIN3A SLC25A12 SLC25A3 SLC25A6 SLTM SMC1A SMC3 SMU1 SNRNP200 SPART SPIN1 SRRT SSB SSRP1 STAT3 STAT6 STXBP1 SUCLA2 SUSD2 TARDBP TBL1XR1 TFCP2 THUMPD1 TKFC TLN2 TMED4 TNPO2 TOMM34 TOP2B TOR1AIP1 TPR TRIM28 TRMT5 TSLIG3B TUFM U2SURP UBA2 UBE3A UBLCP1 UBTF UFL1 UNC119B UPF1 USP39 USP5 USP7 VARS1 WDR18 WDR5 WDR82 WTAP XPO7 XRCC1 XRCC5 XRCC6 YLPM1 ZC3H4 ZFR ZNF185 ZNF207 ZNF326 ZRANB2
Column: 41467_2023_39486_MOESM5_ESM.xlsx-Supplementary_Data_3e-Gene_Name; 41467_2023_39486_MOESM7_ESM.xlsx-Supplementary_Data_5a-Gene_Name
Caption: A total of 8148 proteins were identified with **3**  Supplementary Data 3

Genes (238): ACBD5 ACP2 ACTB ACTBL2 AHNAK ANP32B ARHGAP4 ASPSCR1 ATP6AP2 ATP6V1A ATP6V1C1 ATP6V1E1 ATP6V1F ATP6V1G1 AUP1 BLOC1S3 CACYBP CALR CALU CAP1 CAPG CAPZA1 CAPZB CARS1 CASP3 CAST CBFB CDC42 CDV3 CFL1 CISD2 CLIC1 CLNS1A CLTA COLGALT1 COMMD8 COMMD9 CTBS CTSB CTSD CTSL CTSZ CYRIB DBNL DCPH1 DIAPH1 DNAJB1 DNAJC8 DNASE2 DRAP1 DUSP23 ECE1 EEF1B2 EEF1D EEF1G EFHD2 EHD4 EIF1AD EIF4EBP1 ENO1 ENSA EPDR1 EPS15 ERAP2 ERH ERO1A ERP29 ERP44 EVL EZR FAM50A FBP1 FKBP2 FMNL1 FTL G6PD GANAB GBA1 GGCT GLA GLRX GNG10 GOLIM4 GOLPH3 GPX1 GRB2 GRN GSDME GSTO1 HDGF HEXA HEXB HLA-DPA1 HLA-DRA HSBP1 HSP90B1 HSPA5 HSPH1 HYPK ICAM1 IDH1 IGBP1 IQGAP1 JPT1 LAMP2 LAMTOR5 LAP3 LGALS3 LGMN LRPAP1 LRRFIP1 LUC7L LYPLA2 MAN2B1 MANF MDC1 MESD MMP14 MSN MSR1 MTPN MYH9 MYL12B NAMPT NANS NAP1L1 NIBAN2 NMI NPL NRDC NUBP1 NUDC NUDT1 OGFR OSTF1 PACSIN2 PAIP1 PAIP2 PAK1 PAK2 PBDC1 PDIA3 PDIA4 PDIA6 PEPD PEX19 PFDN1 PFDN2 PFDN4 PFDN5 PI4K2A PLAUR PLIN2 PNPO PPIH PPP1R11 PPP1R18 PPP6R1 PQBP1 PRDX1 PRKCSH PSAP PSME2 PYCARD RAB9A RAD23B RALA RANBP1 RAP2B RGS10 RHOA RHOG RNASET2 RPLP1 S100A11 S100A13 S100A16 S100A4 SCPEP1 SERPINB8 SF3B4 SGTA SH3BP1 SH3GL1 SH3GLB1 SH3KBP1 SIRPA SLC3A2 SNAPIN SNX2 SNX6 SNX9 SP100 SPAG9 SRRM1 SRRM2 SRSF1 SRSF10 SRSF3 STIP1 STMN1 SUB1 SUMF2 SUMO3 SYAP1 SZRD1 TAGLN2 TARS1 TCOF1 TFRC TMOD3 TMSB10 TMSB4X TPBG TPD52L2 TPMT TPP1 TPPP3 TPT1 TRA2A TRIP10 TSC22D4 TWF2 TXN TXNDC12 TXNDC17 TYMP UBE2G1 UBE2G2 UBE2K UBE2L3 UBE2L6 UBE2Z UBQLN1 VAMP8 VBP1 YARS1 YBX1
Column: 41467_2023_39486_MOESM5_ESM.xlsx-Supplementary_Data_3f-Gene_Name
Caption: A total of 8148 proteins were identified with **3**  Supplementary Data 3

Genes (153): ACIN1 ACOT9 ALDH18A1 ANP32A ARCN1 ARPC1B ARPC2 ARPC4 ARPP19 ATG7 CALM3 CCT7 CDC42 CDV3 CMAS COPE COPG1 COPS5 COPS6 CSK CSNK1A1 CSNK2B CTBP1 DAG1 DARS1 DBI DDOST DDX6 DERA DHX9 DRG1 EFTUD2 EIF2B1 EIF2S3 EIF3B EIF3D EIF3E EIF3H EIF3L EIF3M EIF4A1 EIF4A2 EIF4A3 EIF4H ERH ERP44 ETF1 FBL FSCN1 GPS1 HDGFL3 HDLBP HINT1 HSD17B4 HSPB1 LANCL1 MACROH2A1 MACROH2A2 MYL6 MYLK NUP93 OSBP PAICS PCNP PFDN1 PFDN4 PGD PHB2 PPP1R12B PPP6C PRKAG1 PRMT1 PRPF19 PRPF8 PRPS1 PSMB1 PSMC5 RACK1 RBPMS RCC2 RECQL RHEB RNPS1 RPL10 RPL10A RPL13 RPL13A RPL14 RPL15 RPL18 RPL18A RPL21 RPL22 RPL23 RPL23A RPL24 RPL26 RPL27 RPL27A RPL28 RPL3 RPL30 RPL32 RPL34 RPL35A RPL36 RPL36A RPL37A RPL4 RPL5 RPL6 RPL7 RPL7A RPL8 RPL9 RPS11 RPS13 RPS15A RPS16 RPS2 RPS23 RPS24 RPS26 RPS3 RPS3A RPS4X RPS6 RPS7 RPS8 RPS9 RRAGC SEC23A SEC24C SEC24D SF3B3 SKP1 SLMAP SND1 SNRNP40 SNRPB SNRPD1 SRSF10 SRSF2 SRSF3 SRSF4 SRSF5 SSR1 TCP1 TMEM263 TSN VARS1 VBP1 VPS26A
Column: 41467_2023_39486_MOESM9_ESM.xlsx-Supplementary_Data_7-Supplementary_Data_7_List_of_153_proteins_used_in_leiomyosarcoma_proteomic_subtype_classification
Caption: in a reduced set of 153 proteins with an overall misclassification error rate of 0.03**7**  Supplementary Data 7

Genes (53): ADD1 ADD3 ALDH1L2 AMPD2 ANKFY1 AP2A1 AP2A2 AP2B1 AP2M1 AP3B1 AP3D1 ARCN1 CCDC22 CLTC COPA COPB1 COPB2 COPG1 DCTN4 DYNC1H1 EML4 EPB41L2 ERGIC1 FSCN1 GFPT1 GLG1 HDLBP LMAN1 MOGS MYO1B NCLN NSF PACS1 PLEC PTPN23 RAB3GAP2 RPN1 RPN2 RRBP1 SEC22B SEC63 SEPTIN11 SEPTIN2 SEPTIN7 SPCS2 SPTAN1 SPTBN1 STAT2 STT3A TBL2 TRIM25 VPS35 XPOT
Column: 41467_2023_39486_MOESM13_ESM.xlsx-Supplementary_Data_11-Supplementary_Data_11_List_of_53_proteins_used_in_SPM10_subgroup_classification
Caption: error rate of 0.085 (a list of 53 proteins is provided in Supplementary Data **11**)  Supplementary Data 11

Genes (209): ABCF1 ACAP2 ANP32E APEX1 API5 ARGLU1 ASMTL ATIC ATXN10 BUB3 CAND1 CARM1 CCAR2 CDK6 CFDP1 CGGBP1 CHERP CHTOP CKAP5 COPS7B CPSF7 CSE1L CUL3 CUL4A CYFIP1 DCAF7 DDX17 DDX19A DDX6 DEK DHX15 DNAJC10 DNAJC17 DPY30 ECI2 ECPAS EIF3A EIF3L ELAVL1 ENY2 FIP1L1 FKBP3 FKBP4 FUBP3 FUS FXN FXR2 FYTTD1 GABPA GAR1 GART GNL1 GOLGA3 GTF2F2 GTPBP1 H1-10 H2AX H2BC1 HCFC1 HDAC2 HMG20A HMGB3 HNRNPA3 HNRNPC HNRNPD HNRNPDL HNRNPH3 HNRNPR HPF1 HSD17B10 HSP90AB1 HSPD1 ILF2 IWS1 KHDRBS1 LARP1 LARP7 LETM1 LRRC47 LSM14A LUC7L2 LUC7L3 MACROD1 MARS1 MATR3 MEPCE METTL14 MFAP1 MSH2 MSH6 MTDH MYG1 NARS1 NCBP1 NCBP3 NCKAP1 NCOA5 NELFA NELFB NONO NRF1 NSUN2 NTPCR NUDT4 NUP133 NUP35 NUP98 NXF1 OGA OGT PALS2 PCBP2 PCBP3 PCCB PDXP PEBP1 PHB1 PIP4K2B PLRG1 PMPCA PMPCB PNN POLDIP3 PPIG PPP2R5D PPP4R3A PRMT5 PRPF3 PRPF40A PRRC2A PRRC2C PSMB5 PSMD3 PSMD5 PSMD7 PTBP1 PTRHD1 PUF60 PURB QTRT1 RALY RAMAC RBFOX2 RBM10 RBM12 RBM14 RBM15 RBM17 RBM22 RBM25 RBM39 RBM4 RBMX RDH14 RNF2 RPL19 RPRD1B RRM1 RTF1 RUVBL1 SARNP SCAF4 SCAF8 SELENOH SEPTIN7 SEPTIN8 SET SETD3 SF3A1 SF3A2 SF3A3 SFPQ SMARCA2 SNRNP70 SON SPIN1 SREK1 SRP14 SRSF11 SSRP1 SUPT5H TARDBP TBC1D10B TBC1D15 TCERG1 TERF2IP TIA1 TMA16 TRMT5 TSN TXLNA U2AF2 UBA2 UBE3A UBFD1 UBXN7 UNC119B UPF1 USP39 USP7 VARS1 WBP11 WDR82 XPO5 YTHDF2 ZC3H4 ZNF185 ZNF207 ZNF428
Column: 41467_2023_39486_MOESM7_ESM.xlsx-Supplementary_Data_5b-Gene_Name
Caption: muscle system ontologies which are reflective of the smooth muscle lineage of this histological subtype2**5**  Supplementary Data 5

Genes (47): ABHD14B ADK AIFM1 ATP5PD BCAP31 BROX CHKB COASY COX4I1 DCPS DCTN1 DNAJC11 DNPEP EPHX1 GMPR2 HMGCL HSPA4L IMMT INF2 ITPA KRT8 KTN1 LSS NDUFA10 NDUFA9 NIPSNAP3A NSF PACSIN3 PDHX POLR2B RAB6B RBBP9 SCLY SCRN2 SDHA SDHB SEC63 SLC25A1 SLC25A3 STAT3 SUSD2 TOR1AIP1 TPR TRIM25 TSLIG3B UFL1 UQCRC1
Column: 41467_2023_39486_MOESM7_ESM.xlsx-Supplementary_Data_5c-Gene_Name
Caption: muscle system ontologies which are reflective of the smooth muscle lineage of this histological subtype2**5**  Supplementary Data 5

Genes (21): CD163 CD274 CD3G CD4 CD68 CD8A CTLA4 FOXP3 HLA-A IDO1 KIR3DL1 LAG3 LAMP3 NCAM1 PDCD1 PDCD1LG2 PRF1 STAT6 TBX21 TNFRSF9 VTCN1
Column: 41467_2023_39486_MOESM10_ESM.xlsx-Supplementary_Data_8-Supplementary_Data_8_Normalised_NanoString_PlexSet_Immune_profiling_data
Caption: subgroups, we undertook targeted gene expression analysis of 21 key immune genes (Supplementary Data **8**)  Supplementary Data 8

Paper: PMC10310735
